Gene lists read by software from the paper's tables and supplementary files (Rummagene). Names were converted to human gene symbols, whatever the organism studied; row order is not kept.

Genes (1203): NDUFS4 ADK PAH TYR RACK1 GSS PSMB9 RBM39 BCAT1 CALCR NCKAP1L EIF2S1 PPARG F8 RPL6 PSMA2 MMUT CBS GLUL CTSA CYFIP2 PHB2 SLC6A8 SLC6A6 SLC2A4 MAOA ODC1 SARDH S100B SLC1A2 FMO3 SLC7A4 YWHAQ SERINC3 RPL10 BCKDHA GCGR L2HGDH PDHA1 PTS PSMB6 KRT3 RAB5C APIP GOT1 MYO7A FBP1 CDKL5 SLC39A5 RPL13 CCT8 ALAD CD36 SLC30A5 PIEZO1 RAP1GDS1 AIRE DLAT OAT NXF1 HIBADH ICOSLG AQP3 PAPSS2 FBXO22 NFE2L1 RPS20 RPL22 PSAP VEGFA LCK GPD2 PSMA7 AIMP1 CKMT1B HSP90AA1 ARAF KDM4C PSMB8 NMRAL1 SLC22A5 SLC7A2 PPP3R1 TUG1 NDUFA5 MTHFS UQCRC2 CD248 PSMC5 ATXN3 SUCLG1 ALDH4A1 SLC7A11 COLQ DNAJA2 TKT DUOX2 SERPINC1 RPS27A YWHAH PRKCA PSMD14 PKM LRFN4 AIFM1 HS6ST2 CAD GAD1 COL8A2 KPNA2 PSMD8 ADH1B MB MTR ATAD3B G6PC2 ACADM LARS2 MTHFR NFKB1 IL1RN NAGS PPM1B COX6B1 EIF4A3 PSMB10 PSMD9 RPL10A PSMB2 SEPHS2 TUBB4A ORMDL3 CNOT1 SERINC2 RPS16 KYAT3 ACAT2 IBA57 NOP56 PSMD7 RPS27L EIF4A1 MCCC1 PSMB7 NDUFA13 TMEM70 ZBTB11 RPL23A DHX9 SLCO4A1 LAIR1 GLA GATM PREPL ABAT ELFN2 RPL7A SLC25A22 CALML5 RPL37A CLN3 ALDH1A1 AARS1 NAGA MCCC2 CD83 WARS1 GCN1 SDSL SERPINA3 EEF1E1 ALB ENOPH1 PYCR1 CCR7 PSMA6 TUBB LIG3 ADH5 SSR1 MAT1A RPL11 CDKN2A DDX3X TEF TRPM7 HSPA5 DYNC1H1 MPLKIP RRM2B CLN6 NCR3LG1 SUGCT DCT CTH NGLY1 ATP5F1D NOLC1 CD28 NQO1 KRT12 SEM1 SEMA4A DNAJA1 GGACT VLDLR HLA-A SLC30A6 CTSD ZFYVE26 FLNA PSMB3 RIDA YWHAB BOLA3 DIO2 HSPD1 TSC1 SPESP1 RPN2 OAZ3 SLC6A12 AMPD3 HYKK AGXT2 ASNS SLC19A1 RPS10 GAPDH ASS1 PSMD5 ZFHX3 POLG SLC7A1 HSPA1A SMC3 IL27RA CTNS SMPD1 NXPH2 RARS1 SLC39A6 CD244 OTC TFAM PDCD1 PSTK PC LRRC8D DHPS RPL28 ADPRH MIPEP RPS27 PRRT3 MYBBP1A CYP27B1 CDK5 MT-ND6 CD37 LONP1 PTEN PCDHGB1 TIMM50 FOLH1 IFNG PSMD4 ATP7B SHMT2 GPA33 SDS MCM5 MARS1 ALPP MTAP RPL31 CPT2 SFTPD ASPNAT RPL37 ATP5F1C NAALAD2 IGF2BP2 PM20D1 PSMA8 C16orf54 SLC1A7 OGDH SLC6A20 KIF1A NMRK2 ANXA2 F11R RTCB DBT EFNB1 RPL35 SMAD2 CHST6 RPL35A RPS3 HK2 HBS1L XDH SLC1A4 YY2 ATPAF2 IL4I1 SLC39A14 PMFBP1 RPL36AL LOC102724560 CDO1 ACAA1 UBA52 WNT5B FOCAD PLEC RPN1 RPL9 GCLC SMOX EEF2 CHRM3 PAGR1 MDM2 PSMA3 MT-ATP8 NIPSNAP1 SRR AASS BRAF IDH1 PSMD3 TAT SLC6A15 LRFN1 SLC7A13 PSMB11 PAX8 SLC25A32 EIF2B5 RPL3 CD82 MYC TKTL1 SPN HIBCH SLC52A1 RHOA AMDHD1 TEAD2 SLC25A4 GCSH SLC7A8 SQSTM1 HMGCL SLC44A1 AREG MT-ND2 GABBR1 CA5A LRBA SERINC4 CFAP92 SCARB1 RPGR CCT7 DTYMK OPA3 SLC7A6 IL15RA ADH7 NDUFAB1 SLC29A1 G6PD IYD SCO1 COX16 NEU2 FABP7 ASPG QDPR PAPSS1 HCFC1 MT-ND5 PTPRS NUP160 UMOD MT-ND3 TLN1 SRF CS ADI1 RPL21 ATF4 AFMID MPO NUCLEOLIN PRKN CRYM OVOL2 NECTIN3 PRRX1 OXA1L AMT FOXRED1 CPOX RPS9 TPH2 SLC17A5 PYGM VCP CSN1S1 RPS6 TSPAN4 SLC25A15 RPS14 SRPRB SEPSECS MCM7 PPARA CSAD RPS2 GCLM MAT2B SELPLG SIT1 SLC7A7 NCAPD3 SLC38A1 GPD1 SMAD4 SECISBP2 SLC20A1 PCK2 THBS3 SF3B3 HDC IRF6 KYAT1 PANK2 PDHB SLC44A3 USP7 GLUD1 MTOR CAMKMT ETFA PPM1M ETHE1 NR1D1 PDP1 RPL36A-HNRNPH2 OPLAH PAEP TDO2 TFPI TPH1 BCKDHB ATAD3A BMP2 HSP90B1 AHCY RPS18 LIPT1 SLC36A2 SERPINH1 FMO1 PSMD1 SLC26A1 TBL1X TNFRSF8 PTBP1 PSMC1 AZIN1 GLRX5 AMD1 ALDH18A1 SLC36A4 ESRRA DPYS NOTCH1 PCNA WDR6 GLDC PET117 CLDN16 CD55 CAND1 GRHPR CLPB CRYAA AKT1 IPO5 LANCL2 DIO3 AGMAT PNP SLC9A7 SPG11 PDCD11 DDOST EHHADH SDHC TMLHE GLUD2 PCCA SOD1 MOCS1 BCAT2 CGA CSF1 TSTD1 RPL18A MDN1 ATP5MK SGK1 CFTR ANKRD55 RIOK3 ASL OAZ2 AGXT COX10 TYRO3 TNF MMAA SLC52A2 ACSS1 JAM3 PTPRF PPM1L RPL27 CSE1L MTHFD1 RPL30 CD99L2 CARS1 TGFBR2 LRPPRC YY1 RPSA RPS13 SFTPC KDM6A HCST RABEP1 ACADS RPS28 PPP3CA EARS2 MPST ATP13A3 DCD CEBPB GALK1 HAAO SLC25A44 DLD RPS15A SHC1 IFT56 DMD TGFBR1 PKHD1 COL1A1 PIK3R1 ALDH5A1 PSAT1 CLTC XPO1 IDO2 TUBA1C RPS24 ZNF821 RYK MVD FBXL4 SLC1A5 RPS11 VWF DDC FOLR1 LARS1 RPL34 IGF1 RPL23 SLC5A8 IL6 KMO GNMT TARS2 MOCS2 GANAB SLC27A4 FARSB APRT FGF13 RPL36 CPS1 LRP4 PSMD10 NFU1 NPC2 PGAM5 NR1H4 PRODH2 WASF2 RPS7 PSMF1 RPL15 IL2 NOS2 CDK6 UPF1 TSPAN7 CARNMT1 KDM4B MPZL1 CLU TH TFE3 ILF3 BHMT RPS12 DLST PDK4 TCP1 SLC7A10 HADHB FZD6 ACTB SLC9A1 GGT1 NDUFB10 CCT4 HNF1A CAMK2D PCDH9 GLS2 CBL CA9 FBXO32 HBB HGD PSMA1 ERCC6 SLC25A1 SLC7A9 LAX1 NDUFC2 FANCI M6PR PLPBP SLC25A10 MRPS2 ATP5F1E HNF4A ACLY HSPA9 ADSL SLC45A2 GCDH MED23 HADH CRAT PAICS SLC40A1 NRXN3 FUCA1 BDH2 ZBTB25 AANAT FABP1 ATXN10 TUBB4B RELT COMT DHRS9 PPP1R15A TBX1 SQOR RANBP2 SHD PSMA4 PPARGC1A CC2D2B YWHAG ETFB PPP2R1A HEXB PNMT SRSF9 PDHX CAT SLC29A2 PNPO MUC2 RPS8 AADAT RPS19 ROCK1 DPM1 RPS4Y1 SLC25A5 KRAS TTN LY75 MLYCD HSD17B12 LRRC8C DGCR6 VDAC2 ATP2A2 CTPS1 PRSS21 MRPS14 TARDBP SRSF6 CDK1 SLC6A11 RPL24 SMS GOT2 BTD MUC5AC OAZ1 VARS1 MT-ND4 MAP2K3 RPL32 IDUA SERINC5 SLC25A21 SLC3A1 RPS23 GLYCTK MCM6 PSMB5 SLC5A5 EIF2AK4 ST20-MTHFS PSME4 MTO1 GSR GCH1 CKMT2 ARL1 CD27 ATP5F1B LIAS CD46 CENPF MRPL3 ARG2 PSME3 RPL39L BGLAP ACO2 SLC2A1 CD4 IGSF8 PTPRK ERCC4 ADGRA3 MTRR INMT HSD17B10 FGFR1 SNX10 PSMD12 NFE2L2 DMGDH CDH2 BCKDK LIPE FAU DDO SRM GSTZ1 YWHAE SLC25A11 USP9X HLCS IGF2R BLOC1S1 ENHO PSMD6 NICN1 BDNF PDE4B CPT1A SLC25A16 MRI1 RPL14 ARF4 TFRC PPM1K EEF1A1 SLC25A2 SLC25A6 ISG15 SLC6A18 SAT1 MUC1 SHROOM3 MYH10 PLAT ADH1C ALMS1 RPL38 PSMD11 NFS1 HCRT AHNAK2 RPL36A ETNPPL GLO1 RBM14 PEPD TTR PYCR3 HAO1 SARS1 ACAT1 HNMT COX5A GAST RPL17 LBR LYRM7 PHGDH SERINC1 MIB1 MT-ND1 MELTF MTHFD2 THBD RPL26L1 AUH IREB2 SERAC1 RIMKLA CDH1 CTNNB1 CLPP PSMD2 CD47 STS PHB1 SLC15A1 ERCC3 MMP13 COQ9 PRPF8 MARS2 MAN2B1 H2AC18 FOLR2 SEMA4D PXMP2 RPL41 PCK1 IVD ADO FH TUBB6 CABLES1 QARS1 HAL UBE3C VHL IMPDH2 RPL12 TNFRSF21 EPRS1 ETFDH RCN2 ACSF3 CD99 RPL39 SLC6A19 SPR MDH2 FABP4 HIF1A DARS1 DNM2 SMC1A TSHB TIMM44 NEO1 BIVM-ERCC5 RPL7 DHTKD1 CCDC148 CP SLC3A2 SST ANXA5 RPL29 ACO1 GPT DIO1 SUCLA2 MTHFD1L FTCD RPS15 COX8A HMGCR SLC38A2 TSC2 LDHA PSME1 HSPA8 LGALS8 PROX1 ADHFE1 ARHGEF2 MDH1 SLC1A1 ADH4 RPL5 PAOX CD5 GPT2 ZNRF2 CKMT1A ALDH9A1 ACADSB MMS19 RPS21 PCCB AZIN2 QRSL1 ACACA PCBP1 KLF4 TUBA1B MGMT PSMC4 XRCC6 CD8A NNAT RPL10L TP53 SNRNP200 SCN8A DHFR PEBP1 NECTIN1 SLC30A2 MITD1 D2HGDH ALDH6A1 CLCN5 VARS2 BTC RPL4 PCBP2 FARSA NARS1 CFL1 ZC3HAV1 SLC30A10 TAFAZZIN SLC52A3 SLC34A1 SLC25A13 NUP205 BHMT2 KYNU ZNF346 RPL3L HADHA RIC8A TNFRSF1A RPS4Y2 TRIP13 AQP7 SCLY NNMT PYCR2 CACNA2D2 SLC5A6 IDO1 XPOT SUOX RPL18 DNAJC19 HOGA1 RIMKLB TPO TRA PLOD1 MMACHC FSCN1 ACAD8 PSMA5 SLC2A2 KLF15 MCEE AIMP2 GAMT SUB1 CKM NTPCR TMEM237 TUFM MSH6 SAAL1 HPRT1 FBN1 INS GART PSME2 RPL26 PSMB4 ECD ATAD2 DDB1 SLC25A12 KARS1 ACMSD CFHR2 PI4KA PRMT5 AFP OCRL EFTUD2 EIF3A MAPK14 POU2F1 SLC25A3 TYRP1 SLC25A20 FADS3 IQCF3 DBH ATPAF1 LY9 PPP2R2A ATF3 MCM3 RPL8 RPL27A SYCE2 GLS ASMT IFT74 CKB F5 SLC7A5 THBS1 ERCC2 DNAJC12 SLC6A7 MICOS13 PIPOX OCA2 IARS1 NRAS ECHS1 ACY1 MMADHC RPL22L1 RPS26 RPLP1 SLC6A14 RPS3A BBOF1 PRKDC FAH SLC4A7 PSMC6 TXNRD1 LRRC8B GPLD1 AOC3 HSP90AB1 HSPA4 YAP1 RPL19 UBR5 TXN2 PSMB1 LMNB2 BBOX1 CRB1 ACADL IRS4 PCBD1 PRDX1 MVK MGLL CD44 PSPH SFXN1 RPS5 ARG1 HMGCS2 IPO4 ABCD3 RPLP0 FASN AGA PRKG2 GADL1 ASPA CD320 COQ8A VIM HPD MMAB ATP5F1A SLC39A10 ABCD4 BSG RPL13A ATP1A1 SHMT1 ACAD9 ABHD14A-ACY1 TYMP CARNS1 DDX21 FXN TMEM126B PHYKPL EFS TST ASRGL1 RUVBL1 PRKG1 PSMD13 AACS IPO7 BST2 GAREM2 GAPVD1 ACADVL ELOF1 PSMC3 EIF4G1 R3HCC1L PDHA2 DUOX1 YWHAZ F2 MMP1 ADA CD81 RPS4X UROC1 CNDP1 NLGN2 GCG XBP1 MT-ATP6 CD226 EEF1G DNM1L ARL6IP5 MAT2A TCN2 PSMC2 ALDH7A1 RPLP2 CHDH TGDS P4HA2 LIPT2 RPS29 PRODH TNFRSF17 SDHA LMNB1 HGF SMAD3 PPARD ELAVL1 ERCC5 PYY BCL2 RARS2 ATP5PO ANGPTL4 SLC7A14 RPS17 RPS25 LMBRD1 EIF5B COPG1 PANK1 TRMT10C EEFSEC GCAT DAO C1QBP ICAM2 MANBA PNPLA6
Column: Table2.xlsx-Sheet1-Gene_Symbol

Genes (78): COLQ THBS1 SLC44A1 MMACHC ATP13A3 CD83 SLC6A11 RPL27A TDO2 MMP1 GAMT PDK4 ATF3 FUCA1 TST CHRM3 CD37 CLN6 PPARGC1A IL6 DDX21 AREG LMNB1 CSN1S1 IBA57 PYGM GSTZ1 MVD DNAJC12 PNMT CD28 SFTPD FMO1 WNT5B SLC39A14 MTHFD2 TNFRSF17 SLC2A4 PNP R3HCC1L SLC9A7 SLCO4A1 AASS RPL3L THBD DUOX2 RPS4Y1 MYC COL1A1 ZFHX3 VEGFA PDE4B LCK BTC ETFB SLC9A1 LRFN4 S100B GCH1 KLF4 HK2 GABBR1 DPYS ALDH5A1 ANGPTL4 SLC7A5 BMP2 SLC5A6 CACNA2D2 FBP1 RPGR TFRC IGF1 BST2 HPD PPP1R15A GLS2 AOC3
Column: Table5.xlsx-Sheet1-AAMRDEGs; Table6.xlsx-Logoutput-gene

Genes (82): JUNB NR2F2 MED12 FOS ATF3 RUNX1 CREBBP FOXA1 ZBTB33 MECOM CDK8 MXI1 PBX3 PKNOX1 AR ERG RUNX1T1 STAT3 CEBPB SPI1 FOSL2 GATA1 ARID2 RCOR1 RXRA CEBPA RFX1 HOXB13 NFIC CTCF ARID3A EP300 GATA2 SS18 ZNF143 CTCFL ARNT MAX ZBTB40 JUND MED1 TCF12 PBX2 YY1 TEAD4 CREB1 SMARCA4 YY1AP1 GATA3 MYC FOXA2 EBF1 LMO2 KLF4 ATF1 FLI1 SP1 ETS1 FOXL2 TEAD1 GATA4 MEF2A RAD21 JUN IRF4 TBXT TAL1 GATA6 MYB TBP CDK9 ETV1 BCL11A FOXO1 FOSL1 RFX5 TFAP2A POLR2A ATF2 SMARCC1 PAX5 RELA
Column: Table8.csv--TF

Paper: PMC12301216
